Paper: PMC12580306
Gene lists read by software from the paper's tables and supplementary files (Rummagene). Names were converted to human gene symbols, whatever the organism studied; row order is not kept.

Column: DataSheet1.docx-0-Antibody
Genes (17): CD27, CD274, CD70, CD1C, IL7R, CD80, TNFRSF14, TNFRSF4, CD4, NCAM1, CD14, CD8A, CD28, CD19, CTLA4, CD40, BTLA
